Paper: PMC3785482
Gene lists read by software from the paper's tables and supplementary files (Rummagene). Names were converted to human gene symbols, whatever the organism studied; row order is not kept.

Column: pone.0074428.s008.xls-Sheet1-Unnamed_0; pone.0074428.s002.xls-Sheet1-Gene
Caption: analysis of the 12 h hippocampal response profile. The list is also provided in **File S6**  List of the 76 significantly modulated, pathway-relevant genes for the hypoxic seizure response. This set of genes is defined by the intersection of the HS response set of 1,399 genes determined by ANOVA, and the set of 261 leading-edge genes determined by the gene set enrichment analysis of the 12 h hippocampal response profile. The list is displayed in Table S2, and the genes are also indicated in the expression ratio spreadsheet, File S2.(XLS)  Click here for additional data file
Genes (70): AKT3 APC ASAH1 CACNB4 CALM2 CALM3 CAMK2B CAMK4 CASK CAST CDH2 CDKN1B CITED2 CREBBP CSNK1E CSNK2A1 CTNNB1 DDN EIF2S1 EIF4E EIF4EBP2 EIF4G2 EPHA7 EPRS1 FNDC3A GABBR2 GABRA4 GJA1 GNAQ GRIA2 GRIA3 GRIN2A GRIN3A GRM7 GSK3B HOMER1 INSR KCNC2 KCNIP4 KCNJ3 KLF5 MAOA MDM2 NF1 NFYB NLGN3 NRAS PIK3CA PPP2R1A PRKACB PRKAR1A PRKAR2A PRKCA PRKCB PRKCE PRKCI RIMS1 RYR2 SEC24D SEMA6A SFRP2 SLC1A2 SLC1A3 SMAD1 STX6 STXBP1 SYT1 TCF4 TIPARP WNT5A

Column: pone.0074428.s005.xls-TSV_stream_data_to_app_1-Table_of_expression_ratios_and_P-values_for_the_261_genes_that_were_selected_by_gene_set_enrichment_analysis_against; pone.0074428.s007.xls-TSV_stream_data_to_app_1-Membership_matrix_for_the_enriched_gene_sets_hypoxic_seizure_response
Caption: significantly against the 12 h hippocampal profile under the regulated KS analysis (Table 1, **File S3**)  Gene sets enriched in the response to hypoxic seizures. The table displays the 37 gene sets out of an initial set of 6,394 which scored significant enrichment against the 12 hour hippocampal response to hypoxic seizures (the contents are identical to those of Table 1).(XLS)  Click here for additional data file
Genes (233): ACVR1C ADCYAP1 AKT2 AKT3 AP2A1 APBA1 APC ASAH1 AXIN2 BCL2L1 BICC1 BPHL CACNA1A CACNA1B CACNA1C CACNA1D CACNA1E CACNA1G CACNA1S CACNA2D1 CACNA2D3 CACNB4 CACNG4 CACNG6 CACNG7 CACNG8 CALM2 CALM3 CAMK2B CAMK2D CAMK2G CAMK4 CASK CASP3 CAST CCND1 CCND2 CDC42 CDH2 CDH20 CDH6 CDH8 CDKN1B CHRNA1 CHRNA4 CHRNA7 CITED2 CREB1 CREBBP CSNK1E CSNK2A1 CTNNB1 DAG1 DDN DPYSL5 DVL3 EEF2K EHD4 EIF2S1 EIF4A1 EIF4E EIF4EBP2 EIF4G1 EIF4G2 EP300 EPHA3 EPHA7 EPHB2 EPRS1 FARP1 FKBP1A FNDC3A FOS GABBR2 GABRA4 GHR GJA1 GLRA2 GMEB2 GNAQ GNB1 GNB2 GNB3 GNG5 GNG7 GNG8 GRB2 GRIA1 GRIA2 GRIA3 GRIA4 GRID2 GRIK5 GRIN1 GRIN2A GRIN2B GRIN3A GRIP1 GRIP2 GRM1 GRM2 GRM5 GRM6 GRM7 GRM8 GSK3B H2AZ2 HOMER1 IDE IGF1 IGF1R IGF2 INPPL1 INSR IRS1 ITGA6 ITPR2 KCNC2 KCNIP4 KCNJ10 KCNJ2 KCNJ3 KCNJ4 KCNQ5 KLF5 LEF1 LIN7A LRP6 LRRC4C MAOA MAPK1 MAPK10 MAPK13 MAPK8 MAPK9 MAPRE1 MDM2 MEST MET MFHAS1 MYC MYH9 NCALD NF1 NFKBIA NFYB NLGN3 NOLC1 NOS1 NRAS NRP1 NRXN1 NRXN3 NTRK2 OMG PAK1 PDE10A PDE3A PDE7A PDPK1 PHYHIP PIK3CA PIK3R1 PLA2G4A PLCB1 PPP2R1A PPP4C PRKACB PRKAR1A PRKAR2A PRKCA PRKCB PRKCD PRKCE PRKCI PRKG2 PTK2 PTPN1 PTPN11 RAC1 RAP2A RASGRF1 RASGRF2 RCAN2 RIMS1 ROBO1 ROCK2 RPS6KA1 RPS6KA2 RPS6KB1 RYR2 SCN1A SCN3A SEC16B SEC24D SEMA3A SEMA6A SFRP2 SH2D3C SHANK2 SHC3 SHMT1 SLC1A1 SLC1A2 SLC1A3 SLC1A6 SLC6A3 SLC6A4 SLC7A8 SLIT2 SMAD1 SNX7 SOS1 STX6 STXBP1 SYNGAP1 SYT1 TCF12 TCF4 TEC TGFBR1 TGFBR2 TGFBR3 TIPARP TJP2 TRAIP TSC1 TTC23 VEGFA WIF1 WNT10A WNT2 WNT5A

Column: pone.0074428.s004.xls-Sheet1-Table_of_expression_ratios_and_P-values_for_the_1399_genes_in_the_hypoxic_seizure_response_set
Caption: the two sets, containing a total of 1,399 genes, defines the HS response set (**File S2**)  Expression ratios and P-values for the 1,399 genes in the hypoxic seizure (HS) response set. the subset of 257 NBQX-responsive genes is indicated in the table.(XLS)  Click here for additional data file
Genes (953): ABCA1 ABCC9 ABI2 ACBD3 ACBD6 ACTB ACTR2 ACTR3 ACVR1 ADAM10 ADAM15 ADCY9 ADD3 ADGRL2 ADGRL3 ADK ADNP ADSL AFF4 AGO1 AGO2 AGPAT1 AGPAT2 AGTPBP1 AHCYL1 AHDC1 AIMP1 AKAP6 AKAP7 AKAP9 AKT3 ALCAM ALDH6A1 ALKBH5 AMIGO3 AMT ANAPC1 ANGEL2 ANK2 ANK3 ANKRD10 ANKRD11 ANKRD52 ANO3 ANP32B AP1M1 AP3D1 APAF1 APBB1IP APC APLP2 APOL3 APP APPBP2 AQP4 ARAF ARF3 ARHGAP21 ARHGAP5 ARHGDIA ARHGEF12 ARID1A ARID1B ARID4A ARID4B ARIH2 ARL5A ARL6IP4 ARSA ASAH1 ASF1A ASH1L ASRGL1 ATCAY ATF2 ATF6 ATL1 ATL2 ATP1B1 ATP2A2 ATP2B1 ATP2B2 ATP2B4 ATP6AP2 ATP6V0A2 ATP6V1A ATRX ATXN2L ATXN3 B4GALNT1 BABAM2 BACE1 BCAS2 BCAT1 BCCIP BEX4 BLMH BLNK BMPR1A BMPR2 BPNT2 BRD2 BRD3 BRD4 BRIX1 BRWD1 BTBD3 BTG3 BTN2A2 BYSL C1QTNF4 CABP1 CABP7 CACNB4 CACNG2 CACYBP CALCRL CALM1 CALM2 CALM3 CAMK2B CAMK2N1 CAMK4 CANX CAPN10 CAPRIN1 CAPZA2 CARHSP1 CARMIL1 CARS1 CASK CASP8AP2 CAST CBFB CCNG2 CCNI CCPG1 CCT6A CD48 CD9 CDC16 CDC40 CDC50A CDH2 CDK13 CDK17 CDK2AP1 CDK5R1 CDK5RAP3 CDKN1B CDKN2C CEBPZ CELF1 CELF4 CEMIP2 CEP57 CETN3 CFL2 CHD1 CHD4 CHD8 CHM CHPT1 CHSY1 CIRBP CITED2 CKAP4 CLCN3 CLDN12 CLDND1 CLINT1 CLN8 CMPK1 CNKSR2 CNOT6L CNR1 CNTN3 CNTN4 COL12A1 COL4A2 COMT COPG1 COPS4 COPS7A COPS8 COQ3 CORO1A CORO1C COX5B CPD CPEB4 CPLX2 CPNE3 CPOX CRABP2 CREBBP CRLF3 CRYGC CRYZ CRYZL1 CS CSNK1A1 CSNK1E CSNK2A1 CSPG5 CTH CTNNB1 CTNND1 CTR9 CUL3 CUL4B CUX1 CWC27 CXXC5 CYB561D2 CYB5B CYC1 CYFIP2 DAAM1 DAP3 DCAKD DCBLD2 DCK DCTN3 DCUN1D4 DCX DDHD1 DDN DDX17 DDX24 DDX3X DDX42 DGCR6 DGKZ DHX36 DLGAP1 DNAJA1 DNAJC13 DNAJC2 DNAJC21 DNAJC6 DND1 DNM1L DNM3 DNMT3A DOCK9 DPY19L1 DPYSL2 DROSHA DST DTYMK DUSP18 DUSP4 DUSP6 DYNC1LI1 DYRK2 EBAG9 EEF1A2 EEF1E1 EFNA3 EIF2S1 EIF3A EIF3C EIF3G EIF4A2 EIF4E EIF4EBP2 EIF4G2 EIPR1 ELAVL1 ELAVL2 ELF2 ELOVL6 EML4 ENAH EPC1 EPC2 EPHA5 EPHA7 EPHB1 EPRS1 EPS15 ERBB4 ERCC1 ERO1A ETNK1 ETS1 EWSR1 EXOC5 EXOSC4 FAABTP FAF2 FAHD1 FAIM FBL FBXO11 FBXO33 FBXO9 FBXW9 FDPS FECH FEZ1 FGD1 FGF14 FLCN FLNB FLOT1 FNDC3A FNDC3B FOXK2 FOXN3 FRMD4B FRS2 FUT9 FYTTD1 G6PC3 GABBR2 GABRA4 GABRB2 GABRB3 GABRG1 GABRG2 GAD2 GALNT1 GATAD2B GDA GDAP1L1 GDF1 GDI2 GGPS1 GIMAP7 GJA1 GJA9 GLA GLRB GLRX2 GLRX5 GLUL GM2A GMPPB GMPS GNAI3 GNAO1 GNAQ GOLIM4 GOLPH3 GORASP1 GPR162 GPX2 GPX4 GRIA2 GRIA3 GRIN2A GRIN2D GRIN3A GRK4 GRM7 GSK3B GUCY1A2 GULP1 H3-3B HAUS2 HDGFL2 HECTD2 HERC1 HM13 HMGB1 HMMR HNRNPA3 HNRNPK HNRNPU HNRNPUL1 HOMER1 HOOK3 HPCAL4 HPRT1 HSD17B7 HSF2 HSP90AA1 HSP90AB1 HSPA2 HYOU1 IGBP1 IGFBP5 IK ILF3 IMMT IMPACT INSR IPMK IPO4 IRF1 IRF3 ISG20L2 ITGB1 JAM2 KALRN KAT5 KAT6A KATNB1 KBTBD3 KCNAB1 KCNC2 KCNC3 KCND2 KCNIP4 KCNJ3 KCNJ6 KCNMA1 KCTD1 KCTD12 KCTD9 KDSR KHSRP KIF1B KIF21A KIFAP3 KIT KLF5 KLF7 KLHL9 KMT2A KMT2E KPNA1 KPNB1 L3MBTL2 LAMC1 LAPTM4A LARP4B LDB2 LIN7C LMBRD1 LMO2 LMO7 LRP12 LRRC7 LSAMP LSM1 LZTS1 MACROH2A1 MAD2L1 MAF MAN2A2 MAOA MAP1B MAP1LC3B MAP4K3 MAPK12 MAPK8IP3 MARCKS MBD3 MBNL1 MDM2 MED13 MED13L MED15 MED6 MED8 METAP1 METTL6 MEX3D MGAT4A MICU1 MIF MKKS MLF2 MLLT10 MLLT3 MORF4L1 MORF4L2 MPI MRPL17 MRPL30 MRPL53 MRPS15 MRPS33 MRPS7 MSL2 MT-ND3 MTDH MTMR3 MTMR4 MTPN MTSS1 MYEF2 MYO16 MYO1B MYO5A MYT1 NAB1 NABP2 NAV1 NCAN NCKAP1 NCOA6 NCOR1 NCOR2 NDUFA10 NDUFA7 NDUFAF1 NEGR1 NEK7 NETO2 NF1 NFASC NFE2L1 NFIA NFIB NFYB NGEF NHERF2 NICN1 NIPA2 NIPBL NIPSNAP1 NISCH NKIRAS2 NLGN3 NMT2 NPAT NR1D2 NR2F2 NR4A2 NR4A3 NRAS NSA2 NSD1 NSD3 NSFL1C NTRK3 NUBP1 NUBP2 NUCKS1 NUDCD2 NUDT21 NUDT7 NUMA1 NUP153 NUP155 NUP210 NUP58 NUTF2 OGA OPCML OSBPL2 OSBPL6 OTUB1 PABPN1 PAFAH1B2 PAK2 PALS1 PAQR4 PARD3 PBX1 PCBP2 PCDH19 PCDH9 PCF11 PCLO PCMTD2 PCNX1 PCYT1B PDCL PDE1A PDE4D PDE4DIP PDLIM5 PDS5B PDXP PELI1 PFDN1 PFKFB2 PFN2 PGRMC2 PHACTR2 PHF13 PHTF1 PI4KB PIAS1 PICALM PIGS PIK3CA PIK3R2 PIM3 PIP5K1C PITPNB PJA2 PKIA PKN2 PKP4 PLEKHA3 PLEKHA5 PLK2 PLPP3 PLS3 PLSCR1 PLXDC2 PLXNA2 PLXNB2 PMPCB PODXL POGZ POLDIP2 POLR2I POMGNT1 POU6F1 PPARGC1A PPAT PPFIA2 PPHLN1 PPIG PPP1R2 PPP2R1A PPP2R2B PPP3CA PPP3R1 PRCP PRDM15 PRKACB PRKAR1A PRKAR2A PRKCA PRKCB PRKCE PRKCI PRMT5 PROX1 PRP4K PRPF19 PRPF4 PRPS2 PRRX1 PSMA4 PSMD1 PSMD8 PSME4 PTDSS2 PTMA PTP4A1 PTP4A2 PTP4A3 PTPN12 PTPN5 PTPRA PTPRB PTPRD PUM1 PUM2 PURA PXYLP1 QKI RAB10 RAB14 RAB27B RAB40B RAB5A RAB5B RAB6A RAB8A RABGEF1 RAD23B RAE1 RALBP1 RALGAPA1 RALGDS RALGPS2 RAP1B RAP2B RAPGEF2 RAPGEF5 RAPH1 RASGRP1 RB1CC1 RBSN RCOR1 RDX RFK RGS3 RHBDD2 RHEB RHOB RIMS1 RIOX2 RIT2 RND1 RND3 RNF138 RNF19A RNF2 RNF20 RNF6 ROBO2 RORA RPA2 RPH3A RPL36A RPS6KA5 RRAGA RRAGB RTF1 RTN1 RTN4 RYR2 SAMD8 SCAF8 SCAPER SCD5 SCG2 SCHIP1 SCN8A SCOC SDAD1 SDC3 SDHB SEC11C SEC24D SEC61A1 SEC63 SELENOP SELENOT SEMA6A SERINC5 SERP1 SF3A1 SFPQ SFRP2 SFXN3 SGTB SH3BP1 SH3GL2 SH3GL3 SH3GLB1 SHANK1 SHISA4 SHOC2 SHPRH SIAH1 SIGMAR1 SKP1 SLC16A1 SLC1A2 SLC1A3 SLC25A18 SLC33A1 SLC35A1 SLC35A3 SLC44A1 SLC49A4 SLC4A4 SLC6A11 SLC6A6 SLK SMAD1 SMAP2 SMARCA2 SMARCA5 SMN1 SMNDC1 SMURF2 SNAP29 SNAP91 SNIP1 SNX12 SNX16 SNX18 SNX24 SNX27 SON SORCS3 SOX4 SP1 SPAG9 SPATA7 SPATA9 SPRED1 SQSTM1 SRC SRR SRRM2 SRSF10 SRSF3 SSR1 SSR2 SSR3 SSU72 ST3GAL3 ST8SIA3 ST8SIA4 STAG2 STAT3 STK17B STK25 STMN1 STOX2 STRN3 STX6 STX7 STX8 STXBP1 SUCLG2 SURF2 SV2A SV2B SYCP3 SYNPR SYT1 SYT4 TACC1 TAF13 TAGLN3 TANK TAOK1 TAS1R2 TBC1D15 TBC1D23 TBC1D2B TBL1X TBL1XR1 TCEA1 TCEAL8 TCERG1 TCF4 TCF7 TENT4B TFPT TGFB1 TH THAP11 THOC2 THOC3 THRB THYN1 TIMP3 TIPARP TJAP1 TLE5 TLNRD1 TM9SF4 TMCO1 TMED2 TMED5 TMED7 TMEFF1 TMEM9 TMOD2 TMX4 TNFRSF21 TNKS2 TNPO1 TNPO2 TNS1 TOR1B TOX TPM3 TPR TPRKB TRAM1L1 TRAPPC4 TRIB1 TRIM23 TRIM26 TRIO TRIP12 TRMT2A TRNAU1AP TRPC3 TRPC5 TRPM7 TRPS1 TRPV5 TSC22D3 TSPAN2 TTC3 TTC5 TTC9C TTK TUFM TUT4 TXNDC11 UBAP2 UBE2B UBE2D2 UBE2D3 UBE2E2 UBE2G1 UBE2Q2 UBP1 UBQLN2 UBXN4 UCKL1 UGCG UHMK1 UPF3A USP20 USP29 USP32 USP39 USP7 UTP3 UTRN VAMP4 VANGL2 VAV2 VCPIP1 VDAC1 VEZF1 VKORC1L1 VPS26A VPS35 VPS54 WARS1 WASF2 WDFY1 WDR1 WDR12 WDR37 WDR44 WDR47 WDR7 WNK1 WNT5A XAB2 XKR4 XPR1 XRN2 XYLB YEATS4 YIPF4 YPEL5 YTHDC1 YTHDF2 YTHDF3 YWHAB YWHAZ ZBTB10 ZEB2 ZER1 ZFAND2A ZFAND4 ZFAND6 ZFP91 ZFR ZFYVE9 ZHX1 ZMYND11 ZNF14 ZNF292 ZNF423 ZNF511 ZNF638 ZNRF1 ZSCAN12 ZSWIM6
